Paper: PMC4048850
Gene lists read by software from the paper's tables and supplementary files (Rummagene). Names were converted to human gene symbols, whatever the organism studied; row order is not kept.

Column: main.pdf-3-Gene
Genes (19): AMBRA1, ATG4B, ATG7, ATG9B, BAX, BID, CDKN2A, CTSD, CTSS, FADD, GABARAPL1, HDAC1, HSPA8, IGF1, LAMP1, MAP1LC3B, MAPK14, TGFB1, WIPI1

Column: mmc2.docx-0-Gene
Caption: Supplementary Table S1
Genes (84): AKT1, AMBRA1, APP, ATG10, ATG12, ATG16L1, ATG16L2, ATG3, ATG4A, ATG4B, ATG4C, ATG4D, ATG5, ATG7, ATG9A, ATG9B, BAD, BAK1, BAX, BCL2, BCL2L1, BECN1, BID, BNIP3, CASP3, CASP8, CDKN1B, CDKN2A, CLN3, CTSB, CTSD, CTSS, CXCR4, DAPK1, DRAM1, DRAM2, EIF2AK3, EIF4G1, ESR1, FADD, FAS, GAA, GABARAP, GABARAPL1, GABARAPL2, HDAC1, HDAC6, HGS, HSP90AA1, HSPA8, HTT, IFNG, IGF1, INS, IRGM, LAMP1, MAP1LC3A, MAP1LC3B, MAPK14, MAPK8, MTOR, NFKB1, NPC1, PIK3C3, PIK3CG, PIK3R4, PRKAA1, PTEN, RAB24, RB1, RGS19, RPS6KB1, SNCA, SQSTM1, TGFB1, TGM2, TMEM74, TNF, TNFSF10, TP53, ULK1, ULK2, UVRAG, WIPI1
